Source: Rummagene, which extracts columns of genes from supplementary tables. Genes are given as human symbols even where the study used another organism, and not in the table's order.

Genes (6): ME1, RALA, U2AF1, IDE, SNRPD1, MYL9
Column: ijms-24-07279.nxml--Gene_Symbol
Caption: associated with breast cancer development predominated in NPCs (59% hyper-expressed vs. 36% hypo-expressed proteins) (**Table 1**)  Identified using dbDEPC 3.0, NPC proteins in the BCP blood, differentially expressed in breast cancer 1AHCYCFHR1COPS2HSPH1MYEF2MYL12BMYO1CRANBP1RPL5RSU1ME1NOVRALAATE1GOLGA2ESYT2MYL12ATUSC3IDEMYL9SNRPD1U2AF1

Paper: PMC10138639
